Paper: PMC9742300
Source: Rummagene, which extracts columns of genes from supplementary tables. Genes are given as human symbols even where the study used another organism, and not in the table's order.

Column: v1.xml-Table_2-Protein_exposure
Genes (5): NFASC, NRP2, NMB, C2, SLITRK3

Column: v1.xml-Table_2-Unnamed_7
Genes (7): SEC11A, NFKBIL1, NFASC, PSORS1C1, C2, NRP2, SLITRK3
